Source: Rummagene, which extracts columns of genes from supplementary tables. Genes are given as human symbols even where the study used another organism, and not in the table's order.

Genes (17): B3GAT1 CD27 CD28 CD4 CD5 CD69 CD7 CD84 CD8A ENTPD1 FAS IL7R KLRB1 MME PECAM1 PTPRC SELL
Column: Data_Sheet_1.docx-0-Marker
Caption: 73 distinct (commercially available) fluorochrome-conjugated mAbs were evaluated in multiple consecutive rounds of design–testing–evaluation–redesign (**Supplementary Table 1**)  Click here for additional data file

Genes (40): AHR BATF CCL15 CCL17 CCR10 CCR3 CCR4 CCR6 CCR8 CD4 CD8A CXCR3 EOMES GATA3 HIF1A HLX IFNG IL10 IL12RB2 IL13 IL17A IL17F IL2 IL22 IL25 IL26 IL4 IL4R IL5 IL6 IL9 IRF4 RARA RARB RORC RUNX3 SPI1 TBX21 TNF TRAF3IP2
Column: Data_Sheet_1.docx-3-Genes

Genes (42): ASCL2 BACH2 BCL6 CD40LG CD84 CTLA4 CXCL13 CXCR5 EBI3 ENTPD1 FOXO1 FOXO3 FOXP1 FOXP2 FOXP3 FUT4 ICOS IKZF1 IL12A IL21R KLF2 MAF MYB NFATC1 NFATC2 NR4A1 PDCD1 PRDM1 RC3H1 RC3H2 RUNX1 S1PR2 STAT1 STAT3 STAT4 STAT5A STAT5B STAT6 TCF7 TGFB1 TNFRSF4 VAV1
Column: Data_Sheet_1.docx-3-Genes_1

Genes (19): AHR ASCL2 BACH2 BATF BCL6 CCL15 CCL17 CCR10 CCR3 CCR4 CCR6 CCR8 CD4 CD40LG CD84 CD8A CTLA4 CXCL13 CXCR3
Column: Data_Sheet_1.docx-8-GENES

Genes (20): CXCR5 EBI3 ENTPD1 EOMES FOXO1 FOXO3 FOXP1 FOXP2 FOXP3 FUT4 GAPDH HIF1A HLX ICOS IFNG IKZF1 IL10 IL12A IL12RB2 IL13
Column: Data_Sheet_1.docx-9-GENES

Genes (20): IL17A IL17F IL2 IL21 IL21R IL22 IL25 IL26 IL4 IL4R IL5 IL6 IL9 IRF4 KIT KLF2 MAF MYB NFATC1 NFATC2
Column: Data_Sheet_1.docx-10-GENES

Genes (25): NR4A1 PDCD1 PRDM1 RARA RARB RC3H1 RC3H2 RORC RUNX1 RUNX3 S1PR2 SPI1 STAT1 STAT3 STAT4 STAT5A STAT5B STAT6 TBX21 TCF7 TGFB1 TNF TNFRSF4 TRAF3IP2 VAV1
Column: Data_Sheet_1.docx-11-GENES

Paper: PMC7056740
